Gene lists read by software from the paper's tables and supplementary files (Rummagene). Names were converted to human gene symbols, whatever the organism studied; row order is not kept.

Genes (365): TPH2, RPL18A, RPS21, ODC1, GLS2, RPL22L1, MTRR, RPS26, PSMD3, RPL9, RPL34, PYCR2, PSMB11, RPL39, PSMD2, KMO, MRI1, CGA, RPL12, RPS11, ASNS, PAH, RPS14, SAT1, PSMD4, RPS10, QARS1, HIBCH, PYCR1, ACADSB, ALDH6A1, SLC6A12, RPL22, SLC6A7, RPS24, HAO1, RPS29, SLC25A10, SLC25A15, BCKDHB, RPL31, IL4I1, MCCC2, SDS, DUOX2, RPL15, PSMB8, RPL13, NNMT, SHMT1, RPL17, HSD17B10, GLS, BCAT1, MCCC1, GOT1, OCA2, ADI1, RARS1, RPS16, NQO1, TXNRD1, RPS13, ASPA, PSMC3, RPS9, SLC45A2, RPS17, RPLP0, SECISBP2, RPS3A, RPS7, TH, RPL29, ASL, RPS23, ALDH4A1, DMGDH, SRR, HAAO, ETHE1, RPS27L, SERINC5, DLD, SQOR, RPL8, RPL35A, RPL18, SLC36A4, RPL3, RIMKLB, IDO2, PSMC4, CKMT1A, PSMC6, IVD, ARG1, ASPG, RPL37, PSMB10, RPL10L, GSTZ1, MTAP, BCKDHA, PSMB7, DBT, PSMA2, RPL41, RPL4, ACMSD, CKM, OTC, PSMD11, ASS1, TAT, PSME1, RPL14, AUH, PSTK, DIO2, RPL7A, GLDC, AFMID, AASS, TPH1, RPS3, RPL27, SLC6A8, SERINC4, RPL5, ENOPH1, PSMD5, HOGA1, RPL36A, RPL36, AZIN2, TYR, PAOX, SMS, INMT, PSME3, RPLP2, SLC25A44, PPM1K, RPL23A, PCBD1, SLC5A5, PSAT1, MARS1, CKMT1B, CARNMT1, SMOX, PSMF1, RPL21, RPS19, DDC, ASRGL1, PSPH, NMRAL1, DDO, HPD, QDPR, TSTD1, OGDH, PSMD6, EPRS1, SERINC3, GNMT, SERINC1, TDO2, PSME2, AGXT, RPS18, GADL1, SEM1, OAT, DCT, RPL30, RPL36AL, RPS6, RPL11, GCAT, ASPNAT, RPSA, RIDA, MTR, RPL10A, CKMT2, IDO1, GCDH, AANAT, LARS1, PSMB1, CRYM, PSME4, PHGDH, IYD, HIBADH, RPS27A, RPL24, HDC, ARG2, GPT, PSMD8, GLUD1, FTCD, IARS1, ECHS1, GCSH, SDSL, ALDH7A1, ACAT1, DARS1, FAU, AGXT2, PSMB4, KYAT3, HGD, RPL38, AZIN1, DIO3, GLUD2, SEPSECS, MPST, OAZ1, HAL, RPS8, SCLY, SRM, PNMT, UBA52, RPS27, CHDH, TXN2, GRHPR, RPL7, HNMT, GLUL, PSMD10, FMO1, ACAD8, TYRP1, PYCR3, PSMB3, CKB, RPS4Y2, KYNU, PHYKPL, CSAD, RPL23, UROC1, DHTKD1, CTH, RPS4X, RPS28, PRODH, PSMB6, SERINC2, GATM, RPL37A, RIMKLA, TSHB, PSMB2, BCAT2, SLC7A5, BHMT2, DIO1, RPL26, RPS15A, RPL32, DUOX1, KGD4, RPL39L, APIP, PSMC5, PSMA8, TMLHE, DBH, RPL28, PSMD1, RPS20, AGMAT, TST, RPL6, FAH, PSMA1, RPS4Y1, SLC25A21, PAPSS2, PRODH2, HYKK, BHMT, PXMP2, RPS5, BBOX1, KARS1, RPS15, EEF1E1, RPL19, SEPHS2, PSMB5, PSMD9, RPS12, PSMD14, AMT, RPL13A, SARDH, SARS1, MAT1A, RPL3L, GPT2, RPS25, PSMB9, KYAT1, PSMA6, ALDH9A1, GAMT, PSMA4, OAZ2, SLC25A2, AIMP2, PSMC2, CARNS1, TPO, GOT2, CPS1, EEFSEC, DAO, ADO, PSMD12, NAGS, BCKDK, RPS2, PSMA7, PSMC1, SLC44A1, RPLP1, RPL27A, AMD1, AIMP1, OAZ3, RPL26L1, AMDHD1, SLC25A13, FOLH1, PSMA3, RPL35, CBS, SLC3A2, SUOX, GSR, AHCY, PSMA5, CDO1, SLC6A11, PIPOX, PSMD7, NAALAD2, RPL10, PSMD13, ALDH18A1, SLC25A12, PAPSS1, DLST, ASMT
Column: Table1.csv--AADAT

Genes (80): GCDH, GPT, ASRGL1, EEF1E1, CDO1, IYD, ASPA, ASS1, MAT1A, CSAD, SARDH, TAT, SRM, BHMT, IVD, LARS1, QARS1, RPL8, EPRS1, AGXT, IL4I1, OAZ3, HDC, GRHPR, CBS, SLC25A12, RPL7, INMT, GPT2, RPSA, RIMKLA, QDPR, CPS1, SLC6A8, NQO1, NAALAD2, PSMB4, GNMT, RPLP2, RPS5, TXNRD1, IARS1, HAO1, GLS, PSMD4, SMOX, SCLY, CTH, ADI1, BCAT1, UROC1, PYCR1, RPL10L, RPL27, AMDHD1, RPS21, RPS7, PSMA1, TPO, SLC25A15, ECHS1, PIPOX, RPL37, AMT, RIDA, PSPH, DMGDH, HAAO, AASS, MARS1, PYCR3, ASNS, PYCR2, PSMC4, ACAT1, FTCD, PAH, PSMD10, GOT2, DAO
Column: Table2.csv--GSTZ1

Paper: PMC12479282
